Source: Rummagene, which extracts columns of genes from supplementary tables. Genes are given as human symbols even where the study used another organism, and not in the table's order.

Genes (1895): PPP1R14A TNFRSF10A CCL25 IFNGR1 CR1 CDH1 IGFBP7 FIS1 HPCAL1 ARSB OXT BLVRB SFRP4 PXN VGF DBH APOE AIF1L EPPK1 ITIH4 SORBS1 TMEM132A CD160 ADAM12 RGMB TYRO3 KIR2DL3 PER3 FCGR2A ENO3 PM20D1 NHERF2 CA4 ATXN10 PTPRB KIAA0319 CLEC11A PDZK1 PHLDB1 SPON2 CC2D1A RRM2 SPINK2 CPVL CCL5 ACYP1 EBAG9 PLA2G10 PMVK ATXN2L KEL CPE UPB1 PVALB SCGB3A1 FCN1 FST TNFRSF14 SIGLEC10 TINAGL1 CLEC12A LCP1 C1QA SH3BP1 GPC5 SHBG C3 PPM1F TMEM106A CD14 CASP1 AIF1 ARSA RALB CTRC CXADR TEK MXRA8 GRAP2 PKN3 PAEP FRZB ZP3 RBP5 VASH1 S100A12 IFNAR1 KIFBP MRC1 SPP1 SNAP25 CD101 LYZL2 CTSB C1orf56 CXCL11 SV2A THPO CD40 DKK4 CCER2 FGFBP2 ANGPTL4 BLMH FNTA IMPA1 ASAH2 LTBP2 FGFR4 PDLIM7 CCL22 REN RBM17 TST APOH IL4R TNFRSF13C GLT8D2 CSF1R CR2 ENPP2 NFASC RAB6A ENO2 GPRC5C ITGAV GGT5 CDC27 IL12B TSPAN15 NFE2 CHAC2 TREML2 OLR1 CRTAC1 PILRA MAD1L1 ATRAID GSTM4 KLK11 PSMD9 UBAC1 IFNLR1 SCG2 PGLYRP1 ANGPT2 DUSP29 LRIG3 CD74 PTPRF ADGRB3 RASSF2 BGLAP CD55 GRHPR RNF43 TNFRSF10B GIPC2 LILRA5 LYAR HS3ST3B1 FOLR1 CES2 FGF21 LRRC25 VSTM2L MARCO DCC EFNA4 FXYD5 PVR TNFSF10 CRIP2 SESTD1 IGFBP6 MZB1 TGFBI SF3B4 PDIA5 PGD NPTXR TEF TGFBR2 SERPING1 CELSR2 COL28A1 CCN4 DCBLD2 STXBP1 SWAP70 DNAJB6 LTBR KHK ARL2BP MTUS1 FCRL5 ANXA11 SHMT1 HSD17B14 CLEC1B RNASE3 MMP1 TG CTBS PRTG ACAA1 C7 HDDC2 ENG OCLN PDZD2 F12 PGLYRP2 SIL1 AGRN PNMA1 PAFAH2 SPINK8 SIGLEC6 ANXA2 CD300A F2R CXCL6 PCDHB15 IL2RA CD300E GART FKBPL RNASE6 IFIT3 CD63 PSCA NOTCH2 IGSF8 SPARC XRCC4 WIF1 TPMT MDK SNX9 FAM20A LRRFIP1 TEX101 IL10RA CFHR2 TNFRSF17 PLEKHO1 EPHX2 ICAM1 PTPRZ1 WARS1 CXCL12 SPINK5 CHGB SNX15 CRHBP DPP7 CLEC10A FGL1 ICAM3 MMP7 DBI TF VEGFA MANSC4 MEGF10 TCL1A PLXDC1 RABEPK CCL4 SETMAR CA12 FABP2 VSIR CCN2 FCGR2B SDCCAG8 NID2 NPPB LILRB5 AAMDC CD209 MESD PRDX3 IL17F ECI2 FAS ANXA3 RGMA PIK3IP1 GPC1 F3 DDAH1 VIT S100A4 GMPR2 THBS4 LRRC38 EGFLAM DNER PRDX5 TNFRSF4 CXCL10 CMC1 TBCC HADH AMBP TFRC GHR MAX SEZ6 DKK1 FABP1 HS1BP3 RAB44 AMOTL2 USP8 SIGLEC8 LMNB2 FCRLB GUCA2A COL6A3 MMP10 APBB1IP FABP3 CCL15 FGF2 IRAK4 ICAM2 REG3G MIA TCTN3 CSF1 ADAMTS4 QDPR KIR2DS4 TNFRSF6B PPP2R5A DOK2 SPRY2 CST6 PRAP1 SERPINI2 DTNB MST1 LAMP1 ADIPOQ KLK13 GZMH TFF1 PRELP LILRB1 SFTPA1 AMY2B PTK7 GPD1 PON2 MME SDHB DCN TIGIT INHBC CGREF1 RNASE1 SNED1 CEACAM5 F13B MPI LRG1 ERMAP NPTX2 BPIFA2 GPR158 MIF HIP1R REEP4 TGM2 CETN3 PCDH12 PLA2G4A ANGPTL1 CPA4 FTCD TNFSF13 ZBTB17 PPBP KIR3DL2 ENAH AKR1C4 FCRL3 CLEC3B GGT1 CEP170 C1QTNF5 CD5L LPO ESYT2 SPON1 AKT3 HAVCR2 HYAL1 PSMG4 STK4 KYAT1 CAPN3 CHGA BACH1 REG4 CSTB ENPP5 LGALS4 NFU1 SERPINB6 SOD3 CWC15 PRKAR2A GSN AKAP12 NME3 RABGAP1L PRND VNN2 BTC SLAMF1 PLAUR IL32 ERP44 NPTX1 CPQ IL10RB TIMP3 PKD1 HSPA2 TNR CD1C ANG CST5 SLITRK6 AHCY PLXDC2 IGFBPL1 SEMA6C TDRKH SFTPA2 SERPINE1 SMOC1 TLR4 ENTPD2 CDH17 PRKAB1 DDHD2 ST13 MASP1 FABP6 GLO1 TACC3 CA3 LY9 SCPEP1 PLIN3 BCHE SPOCK1 ROBO2 UROS NOS2 SCARF2 CDON TNFSF11 GBP2 OTUD7B VAV3 TTR C1R CDH3 MGLL ASGR1 ADM SPARCL1 STC2 SLAMF7 ITGB6 BPIFB1 PRSS2 CTSC CES1 SPINK1 TMPRSS5 ENPP6 MINDY1 APOBR LAG3 COCH C9 LATS1 CLEC14A TNC IGFBP1 NELL2 CELA2A CTSE MYBPC2 FADD CA13 SNCG CD28 FCER1A NPHS1 CNTNAP4 LDLRAP1 VCPKMT ATRN CPM CLIP2 APCS CELA3A AP1G2 SERPINA4 MAN2B2 CALCB PAXX ACOX1 SCARF1 VSTM1 ITGA11 CEP43 HSPB1 CD48 LAYN HGFAC ITPA TLR1 ECHS1 KLB TARBP2 NRTN SLC27A4 SCAMP3 TNFRSF12A CPA2 BIN2 FAM13A FGFBP1 LRP11 EIF2AK3 SERPINB5 FKBP4 PSAPL1 FCAR MTSS1 PF4 LECT2 MYOC IL1R2 VEGFB IL36R AMBN SERPINA5 FGFBP3 CCL27 NRCAM ORM1 CD2AP RSPO1 WFDC2 DKK3 IDI2 KLK6 STAMBP GIMAP7 VTI1A TREM2 MUC13 ADAM9 TGFB2 NUMB IL7R PROK1 LPCAT2 RETN KDR TNFAIP2 KRT5 BDNF KLK12 PSRC1 PROS1 PRG3 LRCH4 CST7 FAM3B B3GNT7 DPEP2 GP1BB DARS1 MYOM3 UROD CD58 MMP12 CTSZ CD109 EFCAB14 TTF2 CASP3 VPS4B IFNL1 HPGDS AREG CREG1 AHNAK2 NCAM1 SLC39A5 PAM WASHC3 DSC2 HYOU1 SUSD2 AHSP VCAM1 RET HPSE PTX3 NAAA EHD3 NCAN APPL2 PPME1 VWC2 SCG3 MTR CAT SMARCA2 ACVRL1 SIGLEC5 PDCD1LG2 ACP5 DPEP1 FCAMR KIR3DL1 VSIG2 SEMA7A PIGR VSIG10 RABEP1 TNFRSF11B CLSTN3 KLK8 APOM CES3 DTD1 GFAP DNPEP PRSS27 EPHA1 LCN15 CRYM CLSTN2 KIF1C CD276 CD300LG ELN F2 RTN4R CCL13 MOG C1QTNF9 CNTN1 CCL14 CTSF FSTL1 TPR GAL NEO1 APP AFAP1 RILP LAT2 NTRK2 LDLR ART5 TOP2B LCAT TPSAB1 PRKD2 PLAT SHH TPP1 SLA2 RNASE4 LTB COL3A1 MUC2 PLTP LIFR KIRREL2 PDGFRA IPCEF1 CALCA FUCA1 DRC8 PCDH17 LILRB4 CD79B BID SEMA3F PTPRR SEC31A AGT ALPP HAGH KLK15 TNFRSF13B PINLYP LAMP3 DNAJA4 FETUB APOD PKLR NSFL1C JPT2 ERC2 TFPI OSCAR TIPE2 CCN3 DSCAM PTPRM GCLM TNF CCL19 INHBB COMT RNASEH2A EDF1 CNDP1 SERPINA6 APOL1 HSBP1 DCTD F7 NPPC C1QL2 NCF2 CSPG4 AP3B1 CFHR5 POMC GP6 CLEC5A IGSF9 ADGRG1 CASP10 COL24A1 FCGR3B TNN BAG3 SFRP1 NAPRT BMP10 INSL5 CPOX CACYBP ADAMTS16 TIMD4 CCN5 CD164 ANXA4 HMBS DSG4 SCRN1 PYY CD226 SOST THSD1 CCL26 MOCS2 TBC1D17 CPB1 ACP6 MB AARSD1 PACS2 SDC1 EPHA2 TBCA LILRA2 EFEMP1 VWC2L LMOD1 PDGFRB CNTNAP2 ENPP7 EPHB4 GNLY LGALS8 IL22RA1 ERBB4 KLK10 MINK1 CA6 MAMDC2 PARP1 GLB1 ROR1 NPDC1 CILP HDGF ESAM NMNAT1 FBLN2 CD274 AGER RELT PYDC1 SPRR3 MAP2K1 RLN2 CD22 DBN1 CDNF GNPDA1 CCN1 RBP2 CASP7 CX3CL1 LACTB2 ACY3 IMMT CEMIP2 SELENOP FXN CACNB3 SERPINB1 ZBP1 CXCL9 FABP9 HS6ST1 EDIL3 SERPINC1 TNFRSF9 LHB GRK5 ITIH1 FGF5 SAMD9L EXTL1 XCL1 NUB1 TRIM40 ISM1 FABP5 ROBO1 SSC5D SULT1A1 PI16 TRIM25 TNFAIP8 RPE EGFR CGA GASK1A DNAJB1 IFNGR2 CCL7 ADAM15 PLA2G15 PLSCR3 MEGF9 NMI IQGAP2 CEACAM20 TNFRSF11A MAMDC4 ATP5IF1 FLT4 PODXL IGSF21 VAT1 FN1 ADAM22 CCL24 MCFD2 CANT1 ITGA2 IL31RA CCL17 RIGI IL7 BCAT1 ERBB3 COL15A1 CDH15 COL18A1 IL18R1 PLA2G7 VAMP5 CTSV ADAMTS1 NECTIN2 HSPB6 COMMD1 CFI ADAM23 MERTK HEPACAM2 SOD2 FOLR2 ADGRD1 MSTN PADI4 CCL20 SCGN CHMP1A LYVE1 TGFBR3 PCBP2 BAIAP2 VWF CAMKK1 TBC1D23 APOA2 C1QTNF1 TIE1 IL33R PTH1R PNLIPRP2 WFDC1 BPIFB2 CA1 CXCL16 PBLD ITGA5 TJAP1 EGFL7 GAS2 CD8A SNX18 C6orf58 S100A13 GRIK2 FLT3LG CRISP3 SEPTIN8 BST2 ITGB2 PLA2G1B ODAM DSG2 REG1B F11 PLG FES SMPD3 IGFBP4 COL1A1 HJV OGN SERPINH1 ALCAM ARHGEF10 LYPD3 RILPL2 SCRG1 PTGES2 SGSH KIT EPHB6 BMPER GFER EVI5 DDI2 CCL2 CA9 FSHB CHI3L1 ADAMTS8 MEPE FASLG LILRB2 THBS2 LEFTY2 CNTN5 TMPRSS15 MUC16 CXCL5 KLK4 NBL1 AHNAK PLAU MYOM2 PRRT3 TGOLN2 TNXB GSTA1 NTRK3 TPPP3 FOXJ3 AGRP DBNL BNIP3L MECR CRNN ASGR2 PZP SPINK4 CST3 NOTCH3 CHIT1 DHRS4L2 HSPG2 IL19 LAP3 C2CD2L CHAD PXDNL FUOM STX16 CXCL14 EGLN1 TSPAN8 MAVS DKKL1 SAT2 PLCB2 LRRN1 MELTF SLURP1 KLRF1 ADAMTS15 NUDT2 PTPRN2 FUT8 ITGB7 RARRES1 EIF2AK2 CHRDL2 AGR2 SUSD1 CDKN1A TANK SNCA CRISP2 OMG FBN2 PLPBP TACSTD2 CD164L2 HGF THOP1 NELL1 CCL18 NFKBIE PDIA3 MYDGF DMP1 ASPN ARHGEF5 FOXO1 TFF2 CKAP4 MITD1 CSF2RB SNAP29 IL17RB BOC LACRT NPC2 SIRPB1 OLFM4 DNAJC6 EDDM3B TRIM58 IGFBP2 SORCS2 ABL1 CXCL13 LGALS3 GFRA2 SELPLG TCN1 TXNRD1 GSTP1 PHYKPL RIDA PHACTR2 CENPF PDIA4 CCDC80 ITGA6 AMY2A CAPG VASN IL10 SCARA5 LTBP3 BCAM FOLH1 KLRK1 IFI30 HSDL2 CD38 CYTL1 LHPP CCL21 ENPEP ADH4 TCN2 NPY DCTPP1 FGFR2 TDP1 SLAMF6 ICAM5 OGFR PEAR1 PADI2 CARHSP1 BOLA1 GSTA3 USP28 CD83 IL5RA UMOD DNM1 C2orf69 IGFBP3 SELP VEGFC AMIGO1 APEX1 TGFB1 CD244 SAA4 OSTN LTA4H MEP1A EPGN F11R C8B FDX1 MMP13 PAMR1 CAPS PIK3AP1 GSR DNMBP SMAD3 IL34 CNTN3 SUGP1 BCR MATN3 CSF3R SUSD5 NT5C3A CD46 GLRX NT5E CTRB1 BCAN CCL16 ASPSCR1 SERPINB9 CDH2 VSIG10L SBSN CRELD2 DCXR RBKS VAMP8 DLK1 CDA ENTPD6 PBXIP1 AMIGO2 NAA80 PDGFC GSTT2B AHSG TMSB10 WWP2 LAMB1 PI3 LBP NOMO1 MSMB ADAMTSL2 ARFIP1 INSL4 WASF1 CRYGD CD86 SLITRK1 NUDT16 SELL MTHFD2 CFH YAP1 CIAPIN1 B4GAT1 PTPRS DDT YJU2 LMNB1 TSC22D1 CCL23 PLXNB2 INSR FLRT2 TPSD1 SFTPD HEBP1 MILR1 TNFSF12 FCRL6 OMD TNFRSF19 DAPP1 SPINT1 INPP5D OPLAH CEP152 FGR HRG CDCP1 SELE VMO1 ADAMTS13 MTIF3 ANKMY2 CNTN4 ADGRE5 TNFRSF21 SH2B3 SSC4D KITLG FKBP7 CHCHD10 CRH RBP7 CRELD1 NRP2 TLR3 DAG1 TMEM25 EDAR NADK CEACAM19 LEPR DSG3 JAM2 RPA2 C5 ABHD14B NIT2 HRC PRSS53 ACOT13 A1BG WNT9A OGA DNPH1 TMPRSS11D THTPA ZBTB16 BCL2L15 TREH RBP1 NFATC1 HMCN2 CHCHD6 GZMB TFPI2 C1orf116 SEL1L VNN1 SERPINI1 PMS1 TXNDC5 IGF2R ACADSB DECR1 ANGPT1 MCEE RRM2B PODXL2 THBD TPK1 VCAN CDH6 RPL14 VWA1 SPTLC1 IL16 NCR3LG1 MCAM GALNT7 APOC1 EFHD1 MAP2 WFIKKN2 IL1RN CIT TYRP1 GLRX5 ITGAM RTBDN CRIPTO TOR1AIP1 PTPRH NEXN BTN1A1 NXPH3 CEACAM16 C1RL SERPINA1 BCL2 S100A3 GCNT1 ST6GAL1 NUCB2 TGFA GMFG PLA2G2A LRIG1 UXS1 GZMA CD33 FABP4 CD248 LGMN SCN4B IDO1 CD4 PNLIPRP1 COL4A1 MEGF11 SULT2A1 FAM171B ATP6V1G2 CXCL1 CLC ACRV1 PROCR SUSD4 MDGA1 CRACR2A ECE1 CLEC7A SMOC2 MAPK13 NAGK ARG2 LZTFL1 RTN4IP1 GM2A DPP4 DAPK2 FBP1 CLMP SIGLEC9 RNASET2 SERPIND1 ESM1 CFB GPR37 AMFR IGHMBP2 PMM2 DDR1 MMP3 ENTR1 FCER2 CSF3 STX8 PTPRC ELOA LUZP2 SERPINE2 RALY IL36A GFRA3 KAZALD1 GGH IL18BP PRG2 AFP SH3GLB2 ING1 TXNDC15 CALB2 CASP8 UNC5D SCLY CCL3 CEBPB PAG1 EGF PRTFDC1 CD200 TRAF2 MGMT CEACAM8 ACAN CRYZL1 OXCT1 MANF PRDX1 PTN CCDC50 SEPTIN9 TIMM10 CFHR4 GFRAL CBLN4 C1QTNF6 LIPF HAVCR1 GBP4 LILRA3 NID1 MCEMP1 CD200R1 IL6ST HCLS1 CD7 PCSK9 NPL EREG FHIT NRP1 SOD1 CTSD CST1 LXN PAPPA CLPS GPR15LG FGA PCOLCE MMUT CLEC1A PTS FKBP5 UBE2L6 CLU GALNT3 ZPR1 AGXT SERPINA11 CTSH DXO IL18 DDC SIAE CD302 PRDX6 SPINK6 IL17C TRIM5 SCGB3A2 LRRC37A2 STX7 TSPYL1 ANGPTL3 MSRA DPY30 IL17D CA11 CEP85 CNPY4 TP53I3 CDHR2 FOLR3 GFRA1 ANPEP MAP4K5 TGFBR1 LTA NCS1 KLK14 HEG1 CSF2 KLK3 CXCL17 SEZ6L ITIH5 CD2 MICALL2 METAP1D NUDT5 PLB1 FNDC1 VTCN1 KLRB1 HNMT ERI1 PFKFB2 OBP2B ERN1 TRDMT1 COMP ATXN3 PRSS22 EPO TIMP4 KLK7 IL36G NCAM2 CDH5 AFM SIRT2 PCSK7 ABO TNFRSF1B C1S SMPD1 CD84 ANKRD54 GDF15 AOC1 SIRPA SORD CTSO CNTN2 SPESP1 RBPMS2 PECR TK1 EDN1 CRTAM GRP APOF PALM2AKAP2 TXNDC9 GDNF PSG1 PSME2 PTGR1 CD207 ULBP2 FCRL2 OPTC SRP14 ADAM8 BLNK ANXA10 GP2 MMP8 LPA PPP1R14D SMPDL3A GC NIT1 ARHGAP25 CASP9 KLKB1 ADAMTSL4 TNFSF14 CD6 FAP TMED8 DPP6 LYPD8 MEP1B WFDC12 CRADD IL17RA SERPINB8 GOT1 NAGPA CALB1 ECM1 ASAH1 CEACAM21 LPL CD300LF AMPD3 PRKG1 PON1 TNFSF13B LAMA4 SLIT2 PKD2 MPO SLMAP TAFA5 ITIH3 QPCT CPXM1 TYMP PRSS8 ACRBP ROBO4 SERPINF1 HSPA1A IL12RB1 BRSK2 GIP PSME1 SORT1 ICAM4 FAM3C STC1 DNAJB14 LYSMD3 CPTP RANBP1 ACADM LAIR2 TNFRSF8 AXL TNFSF8 YOD1 ACHE PCDH9 PDCD5 FGF23 ADAMTSL5 CRYBB1 RAPGEF2 BANK1 STAT2 CD70 CTSS GGACT CD27 MAPKAPK2 SIGLEC7 GALNT5 SERPINA3 GGCT ACE AKR7L NFKB1 SDK2 KLRD1 ENSA PDE5A FCN2 IL6R SKAP1 NOS1 CLIC5 CTHRC1 NCR1 GNAS AKR1B1 NECTIN4 PRR4 ST3GAL1 PEPD BMP6 TIMP2 BTN3A2 CD5 TNFRSF1A BTN2A1 IL1R1 DTX3 ENTPD5 PSTPIP2 PILRB CCS PCBD1 NT5C CD80 STX4 DTYMK GRPEL1 KRT18 PPCDC MLN GRN CA2 MBL2 ADH1B CCL8 UNG NAGA SERPINA12 DPT ADA CBLIF EHBP1 SLC16A1 TAB2 OSM INPP1 GMPR CD34 C2 TNFRSF10C S100A11 CRIM1 ART3 IST1 REG1A MYO9B OTOA GP1BA SPAG1 SPINT2 REG3A ALDH5A1 ITGBL1 WASF3 APOA1 TSPAN1 PON3 LGALS1 S100P MSR1 PDCD1 CDHR1 LGALS9 EIF5 MVK TXN PPIE ADGRE1 LAIR1 CALCOCO2 CEP112 CD177 ADA2 TBCB ENO1 APRT BACC1 MTHFSD ANGPTL2 CD72 GPIHBP1 SERPINA9 ERBB2 LY75 CLGN CEP20 LY6D ICOSLG IL22 SCARB2 CALCOCO1 IL1RAP GIPC3 CD300C SIGLEC1 DPP10 FCRL1 ENDOU ALDH3A1 GAS6 GPA33 FARSA MFGE8 CA14 POSTN ACTA2 IGDCC4 RNASE10 FKBP1B PGF SHISA5 DRAXIN SUMF2 HBEGF NOTCH1 CPA1 NHLRC3 COQ7 RARRES2 QSOX1 GOLGA3 TRIM21 ARG1 TP53 RWDD1 CPB2 COL9A1 SLC4A1 PCDH7 SERPINF2 CNP VSNL1 GALNT2 ANGPTL7 LSP1 S100A16 CTRL EPHA4 PARD3 CDSN CPPED1 GBP1 CTF1 CD36 PTPRK OSMR TIGAR CYB5R2 MMP9 GPHA2 PLXNA4 CXCL8 THY1 AOC3 LGALS3BP NAP1L4 ANXA5 CA5A GORASP2 AMN MFAP4 NTF3 LAT RNF149 PGA4 SCGB1A1 ZFYVE19 CD59 MPHOSPH8 PIBF1 FURIN CERT1 SLAMF8 DLL1 SEZ6L2 ADD1 MAPK9 CLEC4M PGLYRP4 KRT19 PSAP CDH23 ECHDC3 PCDH1 RSPO3 GIMAP8 SPRED2 CEACAM6 PRDX2 BTD GHRL LRPAP1 ARB2A TFF3 COL2A1 GNPDA2 EFNA1 ADGRE2 ASRGL1 CHMP6 JAM3 KLK1 CPXM2 KYNU GPNMB IGSF3 NINJ1 GUSB SDC4 SHPK HMOX1 PARK7 BST1 RECK FAM3D ISLR2 IGF1R SAXO6 P4HB C4BPB LRTM2 ATOX1 CEACAM1 MRI1 LONP1 MATN2 SEMA4D ACY1 DNAJC21 OMP IL15RA LILRA6 IFNG COL5A1 PENK B4GALT1 ARHGAP45 MAN1A2 CLEC4G LY96 STAB2 CCL28 GALNT10
Column: 10571_2025_1607_MOESM2_ESM.xlsx-Table_S104_最终用于MR分析的工具变量数据-Supplementary_Table_1_Information_of_IVs_for_significant_exposure_of_UKB_PPP_data

Genes (1552): SLITRK6 VAMP5 TGFB2 MASP1 MB CACYBP RASSF2 ENPP7 SCRN1 HSPB6 PDCD1LG2 CDH2 GGCT ANGPTL2 WIF1 CXCL8 RPE VAT1 CERT1 PLSCR3 BOC NFE2 FKBP4 ASPSCR1 LAG3 TEK SERPIND1 TNFRSF13C AMPD3 DKK1 CRHBP BRSK2 CRYZL1 CEBPB CD28 APOBR LAP3 CLMP CST7 TIE1 APOE EDF1 ASRGL1 AGER CLEC1B SCG2 SHISA5 SPAG1 AGRN CBLIF TXN GFER SOD1 CPXM2 SELE PRDX3 CD55 SV2A SFTPA2 CD34 INSL5 TFF1 SERPINB5 CTHRC1 IL7R ADAM23 ANGPTL4 ART5 RLN2 TPP1 PBXIP1 PGLYRP1 PTPRK PLPBP BCL2L15 CD6 CARHSP1 OPTC MSRA RRM2B ANXA4 TNFRSF1A ENO3 MMP10 TREH COL1A1 MANSC4 ACRBP JPT2 IGDCC4 ELOA CD101 CEACAM6 RABGAP1L PECR WWP2 SMPD3 BCAN AMN CHRDL2 LRIG1 DXO HEG1 PDGFC TRIM40 FABP3 CCER2 IGSF8 PSME2 F13B DOK2 PRG3 PTGES2 CSF1 MVK NEXN TK1 FN1 CASP10 VCAM1 EPHB6 ACTA2 KAZALD1 CASP3 SDC1 MINDY1 MXRA8 ADH1B SERPINA3 CCL20 CDKN1A THOP1 CALCB GMFG CD38 GM2A CLC LGMN S100A4 SRP14 GPA33 GNPDA2 CPB1 PTN NCAN GIP HPCAL1 IL10RA SEMA3F TCL1A TNFRSF9 NINJ1 PHACTR2 MYBPC2 CD300E SLAMF6 GNPDA1 NTRK2 RIDA CD46 PARD3 NMI ENTPD5 TNFSF8 STC2 ASPN ERBB3 FGFR2 TBCA CTRL NHLRC3 DDI2 OGA CHCHD6 BGLAP SLC27A4 PRKAB1 CNTN5 CSF3 SMARCA2 IL32 AAMDC ALDH5A1 LMNB2 LY75 CD5 SGSH HSPA1A FADD CA11 LSP1 SCLY FGA C4BPB CLEC5A PDZD2 LBP CEACAM20 FBLN2 OMG C5 HYOU1 PRSS8 LXN SLAMF8 LGALS9 MILR1 PCSK9 DAPP1 CXCL12 MUC16 ACADM LHB FOLR1 HSBP1 IPCEF1 GSTM4 VCPKMT ADAM9 LYSMD3 PAXX ANGPTL1 GFRA1 CRYGD DBN1 UROD NBL1 TPK1 SEMA4D TGM2 FES TIMD4 VSIG10 YJU2 DPY30 CD109 TACSTD2 BOLA1 MCFD2 POSTN IL16 ERC2 TPPP3 CTF1 KLK15 EVI5 CD63 CFHR2 IGSF3 SNX9 DNER KLK8 CD207 PROS1 MSR1 HYAL1 CFI OSMR LMNB1 MSMB BMP10 CST6 ZBTB16 FAM3D TPMT SELL TSPAN15 ENPP2 APCS CPA1 CD300A TPR S100A16 PVALB SETMAR PIGR DPEP1 MYOM2 TNFRSF4 SPON2 VWC2 MEPE PRKG1 ICAM2 C1RL EIF5 HEBP1 PGD CENPF VIT MARCO CD200R1 KEL VEGFC EHBP1 ANXA10 VGF CCN3 FGR GPRC5C ROBO2 NPY KHK DNAJB6 C2 PAG1 CXCL13 FABP6 ACP6 ELN LTBP2 CD244 MYO9B PPCDC ADAM15 ADA IGFBP6 SUMF2 TGFBR3 MLN CAT SNAP29 SPRED2 PPM1F TJAP1 EPHA2 AREG MTIF3 SORBS1 TNN TREM2 HMBS SUSD5 B4GALT1 IL17D REG1A IL18R1 TFPI2 TIMM10 WFDC1 TTR IGFBP7 SCRG1 NHERF2 MSTN TIMP2 ERN1 TOP2B USP28 SERPINH1 CPM MPHOSPH8 MINK1 IL6ST S100A12 FCRL6 GIMAP7 TRDMT1 SUSD2 CD226 CEACAM8 MAP2 FKBP5 SLURP1 NELL2 PLXDC2 LDLRAP1 BIN2 CA5A TNF CD8A ITGA5 HS6ST1 PLEKHO1 FABP4 PDE5A LPO TSPAN8 CEP112 UNC5D FKBP7 ENO1 CCL3 TBCB OGFR SERPINF1 EPGN TACC3 NPTXR IL36G CCS CCL5 CLU LYZL2 EFEMP1 HS3ST3B1 TBC1D17 RARRES2 CRIM1 ANKMY2 CSF1R NPPB MEGF11 CASP9 CIAPIN1 SIGLEC6 TDRKH PI3 TCN2 CACNB3 TNFRSF10B CNTNAP2 TMPRSS5 BID CXCL16 BTN1A1 ENAH TMED8 LAMA4 CD2AP GZMH TSC22D1 CST3 SEC31A C1QTNF5 DLL1 LAMP1 RNASE3 ITGA11 ADAMTS1 NXPH3 MAP2K1 CA13 WFIKKN2 GFRA3 SEL1L SOST GZMA MZB1 CANT1 EFCAB14 HRG ACAA1 SCGB3A2 NME3 CCL2 MUC13 CLEC4M FNTA CREG1 NUDT2 UBAC1 ZFYVE19 PACS2 CEP43 SUGP1 HPSE CEP152 CALCA PDIA5 SERPINA11 SEMA6C DNAJC21 LCN15 SLITRK1 PKD1 PIBF1 VAV3 PGLYRP2 NOTCH1 COQ7 NEO1 SERPINA1 SAXO6 IRAK4 SLAMF1 CD300LG NAPRT LRRFIP1 MST1 FCN1 CHMP6 SEZ6 IL18 IL17RA STAB2 HADH SCARF1 CCN5 MICALL2 PPP1R14D DPP6 GPIHBP1 RGMB EDAR SELENOP THBS4 EGFLAM CDA CCL28 LGALS8 ADGRB3 PON3 LILRA5 C3 IL12RB1 GBP4 TBCC RALB ADAMTSL2 ITGB7 VSNL1 BAG3 TNFRSF21 LRIG3 BDNF PGF PDCD5 VTCN1 IL18BP ADAMTS15 FCN2 ST6GAL1 APPL2 GORASP2 LGALS4 PADI2 MAD1L1 ZPR1 ANXA3 ARFIP1 CGA PCBD1 CASP8 CD72 SH2B3 ADAMTS13 SOD3 CXCL9 PAEP ALCAM CA4 FOXJ3 VWF GART FUCA1 C1QL2 PENK NOS2 IFI30 GAL FABP2 C7 ARHGAP45 SCARA5 WASF1 PRSS2 SCARF2 CCL21 TGFBR1 ATXN10 ARHGEF10 COL18A1 ACAN CDON TGFB1 KRT18 SIAE NPPC TIMP3 GMPR MERTK CHGB COL3A1 PRKD2 IQGAP2 PLA2G10 PF4 KIF1C MECR TSPAN1 ROBO1 DTYMK FABP1 OMP YAP1 CR2 TGFBR2 PRDX1 ITIH5 HSPB1 PLIN3 PON1 ASGR1 NCS1 CD200 NIT2 AHSP CD2 TANK TIGIT EPHX2 CALCOCO2 GIMAP8 TGOLN2 PSRC1 PRELP PON2 METAP1D FGF5 TST ENSA C1orf56 PSMD9 RPL14 LTA AKT3 FAM3C IL34 CRYBB1 CCL22 ICAM3 IL36R HBEGF CLEC4G TYRO3 NCR3LG1 MESD SCGB3A1 MMP13 SCPEP1 DMP1 CES2 DNAJB1 APBB1IP BST1 NFKBIE SMOC2 OMD ZBTB17 IL22 F2R EDIL3 FGF23 SORCS2 IFIT3 CHAC2 AKR7L C1R NRP2 GPNMB GSTA1 INHBC RANBP1 XRCC4 KLK11 PNMA1 CXADR CRTAC1 ECHDC3 CD209 DPP4 PLAUR KLK7 TLR4 NAGK IDO1 TXNDC5 WARS1 TNFSF11 TIMP4 VSTM2L ARL2BP KIAA0319 NIT1 F3 COMP LONP1 LACTB2 TOR1AIP1 CFB GP1BA SERPINE1 MTR OLFM4 ENG COL5A1 ITGAV NPHS1 ERI1 LTA4H NSFL1C CD164 GALNT10 INSR S100P FARSA RTN4IP1 CALB2 F7 IL7 ANXA11 PAFAH2 PTGR1 SPINK6 TARBP2 SERPING1 VAMP8 SH3BP1 APOA2 TYRP1 MTHFSD NPDC1 CLEC10A ERP44 OSTN CD33 ABL1 SERPINB8 MAMDC2 TFRC CLEC14A PDZK1 ENPP5 C2orf69 FCER1A SNCG ARG2 TNFSF12 OTOA CLEC1A DKKL1 NT5E SULT1A1 VSIG2 DCN SCAMP3 PLA2G1B FOLR2 CCN2 TBC1D23 PRND TIPE2 MIF TRIM21 SNAP25 MYDGF ACE GC AKAP12 IMMT GCNT1 KIT AHNAK2 RBM17 CNP RABEP1 SESTD1 KITLG CD302 CFHR5 RWDD1 THBD INPP5D CCL17 TMPRSS15 HNMT DAG1 CST5 PRR4 MAPKAPK2 ITGB2 SERPINA4 NPL ADD1 MAP4K5 SEPTIN8 CFH PLA2G7 VMO1 CPE NUCB2 MGLL ING1 PLXDC1 FGFBP3 GALNT5 ANXA5 CA2 FCRL2 GRIK2 CCDC50 ODAM IL5RA FBN2 GOLGA3 CRELD2 PFKFB2 CCN1 DRC8 TNFRSF10A CPPED1 UPB1 CD7 ERMAP MDGA1 KLRD1 PPP2R5A CCL25 STK4 CLIC5 GNAS FIS1 FKBPL CD276 PTK7 MMUT SNCA AIF1L TRAF2 MMP12 TMPRSS11D LRCH4 ADAMTS8 EFNA1 RTBDN NID1 MAVS GRPEL1 IL10 ABHD14B KYNU ENO2 BTN3A2 GZMB MEGF9 LYAR ST3GAL1 RIGI ENPP6 MYOM3 PIK3IP1 PTPRS CLEC7A EPO TYMP CEACAM5 SF3B4 VSIR PYY SDCCAG8 EREG RNF149 CDC27 FOLR3 SHBG HAGH PILRB NOTCH2 AFP EDDM3B SLA2 AKR1B1 PLA2G4A FABP9 IGFBP4 ADAMTS4 CEACAM19 ITGB6 TDP1 TNFRSF13B CHGA ENPEP CAPN3 ATRN DUSP29 CCL8 RILPL2 PTPRN2 SNX18 PARP1 WASHC3 LY6D IGSF9 ATXN3 PCDH1 GGH RAB6A CD5L NADK DKK4 SH3GLB2 CKAP4 RSPO3 APP OXT IL4R DECR1 FSTL1 LPCAT2 FXN DRAXIN FOXO1 PCBP2 AOC1 CDH23 HAVCR2 NTRK3 GLB1 PTPRB MEP1A CA12 CD84 SKAP1 RBP5 TNFSF10 KLK14 PGA4 ESAM ASAH1 NAA80 CPXM1 STAT2 PTPRH CDH17 GRN MGMT HEPACAM2 HJV GP1BB TNFAIP8 IFNGR2 GPR15LG CLEC12A SCG3 PAPPA CWC15 WFDC12 PRSS22 PLG PPIE SCGB1A1 IL17C CD160 SPESP1 SNED1 CXCL10 CCDC80 FGFBP2 VASH1 SPARC VSIG10L PROCR TRIM25 TMEM106A FCGR2B COL24A1 GAS2 TP53 CPB2 COL9A1 DTX3 GGACT C1QTNF1 NT5C3A CNTNAP4 C1QTNF6 NCF2 CD4 HRC FTCD FUOM CCL16 BPIFB1 ADH4 DDR1 EPHB4 COL2A1 ENDOU SSC5D PEAR1 APOD IGFBP3 A1BG LATS1 CTSV UROS TCN1 PRDX6 PSMG4 PRG2 DTNB BPIFA2 FGF21 ADA2 CTSD KLRK1 SPRY2 LILRA6 PLAU CA1 GPHA2 KRT5 AMFR AP1G2 PSTPIP2 AARSD1 TRIM5 PKD2 PCDH7 WASF3 LRRC38 USP8 MDK APOF HS1BP3 OCLN COMMD1 MAPK9 LILRA3 BCL2 AMIGO2 SLC39A5 SPINK4 PPBP PSAPL1 GSTP1 ACOT13 CD248 CYB5R2 FST HIP1R CTRC SHPK C6orf58 SIRT2 TG KIRREL2 ATP6V1G2 CEACAM16 SLMAP DDT SERPINF2 VTI1A SORD CCL7 DCXR DCTD CALB1 BACC1 AMIGO1 MITD1 LAMB1 TEF RPA2 IL15RA MRI1 IFNG CPOX CASP7 ACHE ALPP TNFRSF10C GDF15 BLNK LILRB1 KLK6 CLSTN2 RAPGEF2 RABEPK ACVRL1 TRIM58 REEP4 TREML2 DTD1 TNFRSF1B TGFA CTSZ TNR OSM CD22 BCR SNX15 CYTL1 CDH3 VASN ENTR1 LY96 GBP2 PHLDB1 KIR3DL2 RALY OLR1 ADGRE2 VPS4B CD27 SUSD4 RBP7 IGFBP2 IGSF21 KYAT1 SERPINB6 FXYD5 LYPD8 MCAM ITGA2 UBE2L6 FCAR AKR1C4 IL36A EFNA4 EDN1 CTBS SIL1 NECTIN2 DCTPP1 ECHS1 SPP1 GPR37 CD79B UMOD NFKB1 ICAM1 ISM1 CAPG DBNL QPCT FAM3B ST13 RGMA SIGLEC10 CHIT1 SEZ6L AIF1 RNASE6 FLT3LG LMOD1 CDSN CHCHD10 AMOTL2 RAB44 TINAGL1 GALNT3 SOD2 CFHR4 ISLR2 STAMBP CGREF1 GMPR2 CPTP CNDP1 CTSS PCDH17 LRTM2 CETN3 ESYT2 GP2 CC2D1A CEP85 COL4A1 HMCN2 BANK1 APOH NAP1L4 EPHA1 ATOX1 GAS6 ASGR2 DARS1 C1QA TPSAB1 GLRX5 SEPTIN9 S100A11 IMPA1 ECM1 SPTLC1 INPP1 GSTA3 NUDT5 AFM ADAM22 SPARCL1 DBI RETN KRT19 MFGE8 NRTN PTX3 PPME1 RILP ICOSLG TAB2 BCHE HGFAC DDC ARHGAP25 NCAM2 PDLIM7 CTSO GGT5 MYOC SFRP4 VEGFA ORM1 REG3G DCBLD2 IGF1R MFAP4 PMVK P4HB COL28A1 GRK5 F11R ART3 ACOX1 CD40 AGRP ALDH3A1 IL1R2 GPR158 SERPINC1 RET LTBR SPINK1 NAGA IST1 DNPEP MMP8 REN THY1 PLAT LRRC37A2 MEGF10 BTC CD164L2 ICAM4 FGFR4 DNAJB14 ROBO4 WNT9A RRM2 GGT1 CD83 SERPINB1 STX8 MTSS1 ANGPTL3 CRIPTO SPINK8 TSPYL1 SHMT1 SFRP1 WFDC2 CD74 KLK13 LILRB2 CTSC PLCB2 IL19 AP3B1 TNC PKN3 SAA4 SDHB MAPK13 OTUD7B CELA3A FABP5 BST2 GP6 ACY3 STXBP1 CILP PDIA4 FHIT DNAJC6 BTD REG4 PTS ITGAM ACP5 OXCT1 FCGR2A CXCL1 STX16 GPC1 GIPC3 MATN2 CD36 IFNL1 TLR3 FLT4 ACADSB SBSN CSF2 THTPA ANGPT2 GPD1 AGXT SELP RBPMS2 LAMP3 FSHB APOC1 C1orf116 IGHMBP2 CAMKK1 SLC4A1 CXCL5 ARSB EGLN1 ECE1 CHAD NOS1 PTPRF KLRF1 DSG4 PCOLCE CDH5 NUMB NT5C LUZP2 SIRPA MMP7 MANF CEP170 DDHD2 EPHA4 CCL26 FAM171B PLXNA4 FKBP1B PARK7 TNFRSF17 JAM2 COMT GHRL TFF2 SULT2A1 INSL4 IGFBP1 SLAMF7 RARRES1 LACRT CPQ KIR2DS4 CALCOCO1 MME PTPRR COL15A1 MRC1 BAIAP2 APOM TMSB10 SPINK5 CLIP2 STC1 YOD1 EGF PGLYRP4 KLK3 SCGN TEX101 APEX1 CHMP1A PNLIPRP1 SFTPA1 ADM ADAM12 LHPP FOLH1 EHD3 IL22RA1 LAT PSCA PZP PODXL2 PSME1 CRIP2 TNFRSF6B LECT2 TF ACY1 PNLIPRP2 IGFBPL1 CTSF RNASE4 SHH KDR STX4 ITIH1 CD300C GUCA2A ADGRG1 GCLM SIGLEC7 EGFR VNN2 AHNAK THPO OPLAH LDLR ANG GSR NFU1 DKK3 DPT ICAM5 TNFSF13 TXNDC9 LAIR1 NUDT16 IL31RA LAT2 HDGF KLRB1 FNDC1 DSCAM MTHFD2 VSTM1 ANGPT1 APOA1 AGR2 LCP1 UXS1 TIGAR BNIP3L TNFAIP2 FASLG DSG3 CASP1 PRDX5 SIRPB1 NAGPA CD59 GBP1 EIF2AK2 RBP1 NOMO1 MCEE MBL2 ADGRE5 S100A3 AMBN COL6A3 SEMA7A PMS1 EBAG9 SERPINB9 CNPY4 PXDNL ACYP1 CCL13 CDH1 CLSTN3 PDIA3 GALNT7 GRAP2 AHCY PCDH12 TNFRSF14 RBP2 DSC2 IFNGR1 CCL19 ATP5IF1 FUT8 RNF43 KIFBP NOTCH3 APOL1 GLT8D2 LTB MAX C2CD2L CD86 ECI2 TXNRD1 SMAD3 HCLS1 PEPD LCAT CXCL14 HSPA2 PKLR CIT ATXN2L LRG1 ACRV1 SMPD1 SLC16A1 PLA2G2A SCN4B VWC2L UNG CCL4 POMC CRADD HGF ANKRD54 SELPLG CPVL LPA DPEP2 CSPG4 SERPINI2 CCL27 BACH1 APRT MMP9 SIGLEC9 CMC1 C1S SPRR3 GOT1 B4GAT1 NPC2 CXCL17 LRRC25 SPON1 DNAJA4 CEP20 PRDX2 SERPINA6 SUSD1 FDX1 CA6 ADAMTSL5 FURIN MMP3 PRKAR2A RNASEH2A IL17F LZTFL1 HPGDS CDHR2 PVR IL17RB PRTFDC1 SLIT2 PADI4 BMP6 HMOX1 PCSK7 ARB2A SORT1 PRRT3 TNFRSF8 RECK ROR1 EIF2AK3
Column: 10571_2025_1607_MOESM3_ESM.xlsx-Table_S2_06_mr分析结果_3带fdr矫正_beta-Supplementary_Table_2_Results_of_the_MR_analysis_of_the_UKB_data

Paper: PMC12532790 (part 1 of 2)
